Gene lists read by software from the paper's tables and supplementary files (Rummagene). Names were converted to human gene symbols, whatever the organism studied; row order is not kept.

Genes (6): KCNIP4, ITGAD, TTLL3, KLF6, ZNF843, BTG3
Column: 43856_2025_Article_1006.nxml-Table_1-Gene

Genes (242): EHD2, DDX60L, GTSE1, SGSM2, WDFY4, MIMS1, TTF2, CD247, BEND6, NCAM1, DDX19B, GATA3, SEMA7A, SH3D19, VTCN1, ABCC4, RPS9, CYP2C18, TRIM44, ROBO1, LYZL1, EDEM1, TMTC1, BCAS3, PTPRC, EPN1, C11orf65, LRFN5, STAG1, EXT1, TCL1A, RFC3, LRRC7, SLC23A2, SLC7A7, PTGER4, AIRE, ADCYAP1, TCERG1L, ADCK1, ADARB2, DKK3, GPRC5C, DYSF, RTF2, FAM81B, SLC4A8, ZBTB7C, UNC5D, RBFOX1, LCORL, AGBL4, COMMD7, NFATC2, TTLL3, ZIC1, TAAR6, ADAMTS16, ZNF843, BTG3, NKAIN2, TEX29, DBH, FAM209A, OSR1, TLCD4-RWDD3, CACNA2D1, CLCNKB, PTEN, FOXB1, ATP2C2, PICALM, DPP4, ERICH1, OR13C5, CHST11, FBXO45, CLEC14A, LSAMP, TXNRD1, CENPE, DSCAML1, INF2, UTP23, TFF1, MBL2, BMP2K, NPSR1, INPP5A, NPAT, OR13F1, SMC2, TANC2, REST, ETV1, TRIB2, NFIA, NOCT, TMX1, NOS1AP, GZMB, AGBL1, ZNF431, MYOM2, PARD3, OLFM1, DLX3, PPM1H, GALNT18, AGMO, DENND2B, ATF7IP2, SDK1, TEX2, GFRA1, PRKG1, ZC2HC1B, MITF, CTIF, REM1, FHIT, ERICH3, DCDC2C, SLC35G2, ACVRL1, SCFD1, RPH3AL, ABHD8, TGM3, ZBP1, DDHD1, TTC7A, TBCA, NRSN1, MEIS1, SELENBP1, GRAMD4, NFIX, CD4, SLIT1, CHAT, NUP58, RNMT, BARX1, SEMA3C, ECSIT, UNC5C, SPATS1, SLC4A10, BICC1, BBX, NSD3, THAP1, MAGI3, LTBP1, FGFR1, KCNIP4, LRRTM4, ZNF653, CHRM3, C16orf95, RBAK-RBAKDN, TICRR, RAD51D, FLRT2, CXADR, ST3GAL1, FREM1, SELENOI, HECA, CATSPERB, QRSL1, WWOX, KCNK9, TM2D3, PRDM9, TMEM132D, SVIP, GSE1, RAB8B, CNOT2, VAPA, LY86, KIF7, KBTBD12, IL2RB, ICE1, CSMD1, NDN, CARD14, TUSC1, TLCD4, PLCL1, ACAT1, DUSP4, RWDD3, GET1, ASAP2, MKLN1, RAP1GDS1, KANK4, CACNA1A, MEF2C, ITGAD, SCN8A, ABCA1, LHFPL3, PEAK1, FN1, LINGO2, TRIQK, EPHA7, STAU2, GLI3, BMPER, KLF6, RFTN2, ST6GALNAC2, SLC16A7, RET, CALR, C7, C1GALT1, SLC39A8, SLC14A2, PTDSS1, PAMR1, DIO2, LMNTD1, NLRP1, TTC7B, SH3BGR, MYRF, PCK1, PCDH7, NAE1, ADTRP, TSPAN5, PDE6D, ZNF30, MINAR1, HMCN1
Column: 43856_2025_1006_MOESM3_ESM.xlsx-Supplementary_Data_7-Unnamed_6

Genes (244): PEAK1, NKAIN2, SLIT1, FOXB1, GTSE1, RBFOX1, CHRNA6, LRFN5, UNC5C, TTC7A, SEMA7A, PRKG1, MYOM2, SLC4A10, EHD2, RAP1GDS1, SCFD1, ZBP1, FN1, GPRC5C, SLC4A8, TRIQK, TXNRD1, RET, NFATC2, STAU2, PPM1H, TCERG1L, LTBP1, LYZL1, HMCN1, HECA, TTLL3, PRDM9, NUP58, DENND2B, CNOT2, PCDH7, GFRA1, DLX3, SH3BGR, ZBTB7C, DDX19B, DIO2, ETV1, EPHA7, LSAMP, MITF, CATSPERB, KLF6, LINGO2, CTIF, SVIP, CHRM3, OSR1, TTC7B, C16orf95, SH3D19, EPN1, AGBL1, REM1, ACAT1, CLCNKB, ADTRP, SLC16A7, QRSL1, EDEM1, ST3GAL1, DUSP4, CALR, SLC23A2, DDHD1, C1GALT1, ERICH3, GZMB, SNX29, ST6GALNAC2, ADAMTS16, DDX60L, SLC39A8, TMEM132D, TSPAN5, DSCAML1, KIF7, NPSR1, AGMO, PARD3, GLI3, FREM1, TLCD4-RWDD3, ITGAD, TBCA, RNMT, SCN8A, NDN, EXT1, ZC2HC1B, INF2, KBTBD12, NOCT, PCK1, NRSN1, ADCK1, GATA3, RFC3, MINAR1, MBL2, ERICH1, ADARB2, BICC1, PICALM, DBH, SLC7A7, OR13F1, ZNF653, ABCA1, REST, BCAS3, BBX, SMC2, DYSF, NSD3, ATF7IP2, AGBL4, OLFM1, SLC14A2, CENPE, BMP2K, FAM81B, VTCN1, SDK1, FHIT, TTF2, DCDC2C, BARX1, FAM209A, TMTC1, TGM3, BEND6, SGSM2, RPS9, PTEN, AIRE, ZNF30, CSMD1, ZNF843, LMNTD1, ABCC4, WWOX, RAD51D, TRIM44, STAG1, MYRF, ADCYAP1, SELENBP1, THAP1, SELENOI, ZIC1, BTG3, DPP4, NCAM1, PTGER4, IL2RB, CACNA2D1, CHST11, MAGI3, SPATS1, RBAK-RBAKDN, GALNT18, PLCL1, ASAP2, TICRR, NFIA, TUSC1, CARD14, COMMD7, LRRTM4, CLEC14A, C7, CD247, KCNIP4, ECSIT, CXADR, INPP5A, NFIX, WDFY4, NLRP1, KANK4, BMPER, GSE1, TRIB2, MKLN1, C11orf65, GRAMD4, PTDSS1, ACVRL1, VAPA, PAMR1, TFF1, MEIS1, RFTN2, MEF2C, MIMS1, KCNK9, TCL1A, NAE1, TLCD4, LHFPL3, SEMA3C, LCORL, SLC35G2, ICE1, TM2D3, OR13C5, LRRC7, PTPRC, TEX29, CHAT, TAAR6, NPAT, DKK3, CACNA1A, UNC5D, RWDD3, TANC2, LY86, RTF2, PDE6D, TEX2, FGFR1, FBXO45, RPH3AL, ZNF431, TMX1, NOS1AP, FLRT2, ATP2C2, GET1, RAB8B, ABHD8, CYP2C18, CD4, ROBO1, UTP23
Column: 43856_2025_1006_MOESM3_ESM.xlsx-Supplementary_Data_8-Supplementary_Data_8_Gene_list_for_GO_and_KEGG_enrichment_analysis

Paper: PMC12279957
